Gene lists read by software from the paper's tables and supplementary files (Rummagene). Names were converted to human gene symbols, whatever the organism studied; row order is not kept.

Genes (13): BBC3, CAV1, CXCL13, EGR1, FGF9, KLF5, MAP2K3, MAP2K6, MIF, PTPN9, SPRY2, TIMP2, TRAF3IP2
Column: medicina-57-01053.nxml--Target_mRNA
Caption: miRNAs involved in the regulation of apoptosis and neuroinflammation in IS are summarized in **Table 1**  Experimental models of miRNAs involved in MAPK pathway linked to ISKLF5-FGF9CACNG2TIMP2p38αSPRY2ACT1MAP2K6Sema3APUMACXCL13CAV1Srcp38MAP2K3EGR1PTPN9MIFHIF-1aMap3k8Cebpb

Paper: PMC8539390
